Source: Rummagene, which extracts columns of genes from supplementary tables. Genes are given as human symbols even where the study used another organism, and not in the table's order.

Genes (7): SIRT4 SIRT2 SIRT1 SIRT3 SIRT6 SIRT7 SIRT5
Column: ijms-26-00183.nxml-Table_1-Sirtuin; ijms-26-00183.nxml-Table_2-Sirtuin

Paper: PMC11720558
